Paper: PMC4114765
Gene lists read by software from the paper's tables and supplementary files (Rummagene). Names were converted to human gene symbols, whatever the organism studied; row order is not kept.

Column: v1.xml-Table_1-Unnamed_0
Genes (20): APOBEC3A APOBEC3G EIF2AK2 IFI27 IFI44 IFIT1 IFIT3 IFITM1 IRF7 ISG15 ISG20 LY6E MX1 MX2 OAS1 OAS2 PLSCR1 SP110 STAT1 TRIM5
